Paper: PMC12247324
Source: Rummagene, which extracts columns of genes from supplementary tables. Genes are given as human symbols even where the study used another organism, and not in the table's order.

Column: 12967_2025_6671_MOESM1_ESM.docx-0-Neutrophils
Genes (17): CEACAM3 CPPED1 CREB5 CSF3R CXCR2 CYP4F3 DYSF FCAR FCGR3B FPR2 HPSE KCNJ15 MME S100A12 SLC22A4 TECPR2 TNFRSF10C

Column: 12967_2025_6671_MOESM1_ESM.docx-0-Monocyte
Genes (19): APOBEC3A ASAH1 CD14 CSF3R CTSW DAG1 FCGR3A FCN1 G0S2 GNLY IL2RB ITGAM LAIR2 LIPA NAMPT S100A8 S100A9 TSPAN14 VCAN

Column: 12967_2025_6671_MOESM1_ESM.docx-0-Macrophages
Genes (20): ANOS1 CCL7 CD163 CHIT1 CLEC5A COLEC12 CTSK CXCL5 DNASE2B FN1 GM2A GPC4 MARCO ME1 MSR1 PCOLCE2 PTGDS SCARB2 SCG5 SULT1C2

Column: 12967_2025_6671_MOESM1_ESM.docx-0-Dendritic_cells
Genes (20): ABCG2 CARD9 CCL13 CCL17 CCL22 CD1B CD1E CD209 CLEC10A CTNS F13A1 FABP4 GUCA1A HSD11B1 MMP12 MS4A6A NPR1 PPFIBP2 SYT17 VASH1

Column: 12967_2025_6671_MOESM1_ESM.docx-0-NK_cells
Genes (15): CDC5L FGF18 FUT5 FZR1 MCM3AP MRC2 PRX PSMD4 SGMS1 SLC30A5 SPN TBXA2R XCL1 XCL2 ZNF747

Column: 12967_2025_6671_MOESM1_ESM.docx-0-B_cells
Genes (15): ABCB4 BLK BLNK CD19 COCH CR2 FCRL2 GLDC HLA-DOB MEF2C MS4A1 OSBPL10 PNOC TCL1A TNFRSF17

Column: 12967_2025_6671_MOESM1_ESM.docx-0-other_T_cells
Genes (18): BCL11B CD2 CD28 CD3D CD3E CD3G CD6 CD96 GIMAP5 ITM2A LCK NCALD NCOR2 PRKCQ SH2D1A SKAP1 TRA TRAT1

Column: 12967_2025_6671_MOESM1_ESM.docx-0-T_helper_cells
Genes (20): ANP32B ASF1A BATF BORA DDX50 FAM111A FRYL ICOS ITM2A LRBA NAP1L4 NUP107 PHF10 PPP2R5C RPA1 SEC24C SRSF10 TRA UBE2L3 YME1L1

Column: 12967_2025_6671_MOESM1_ESM.docx-0-CD8_T_cells
Genes (19): APBA2 ARHGAP8 CD8A CD8B DNAJB1 GADD45A GZMM HAUS3 KAT6A LEPROTL1 LIME1 PF4 PRR5 SF1 SLC16A7 SRSF7 ZEB1 ZFP36L2 ZNF609

Column: 12967_2025_6671_MOESM1_ESM.docx-0-Cytotoxic_cells
Genes (16): APBA2 APOL3 CTSW DUSP2 GNLY GZMA GZMH KLRB1 KLRD1 KLRF1 KLRK1 NKG7 RORA RUNX3 SIGIRR ZBTB16

Column: 12967_2025_6671_MOESM1_ESM.docx-0-MDSC
Genes (5): CD14 FCGR3A FCGR3B FUT4 HLA-DRA

Column: 12967_2025_6671_MOESM1_ESM.docx-0-M2_Macrophages
Genes (7): ARG1 CD163 IL6 MRC1 MSR1 PPARG TREM2
